Paper: PMC7468443 (part 2 of 6)
Gene lists read by software from the paper's tables and supplementary files (Rummagene). Names were converted to human gene symbols, whatever the organism studied; row order is not kept.

Column: Data_Sheet_4.xlsx-Intersection_gene_list-Unnamed_10
Caption: unique genes and their GO terms is available in the Supplementary Figure S5 and **Supplementary File S4**  Click here for additional data file
Genes (1609): ACSS2 MPP1 ZNF251 PTCH1 UQCRQ GPATCH3 MYO1E OLFM1 GAREM2 ENPP1 RRBP1 CNP FOXS1 LETM2 VPS37C NDUFAF6 CRLF3 TST FAM114A2 NFAT5 BAG1 RHBDD1 CEMIP2 HECTD4 BRI3BP RAD51D C3orf70 LMAN2L MAP4K2 KIF3A HHLA2 NRP1 ASPH MX1 CFAP74 INPP1 TRIM5 KIAA0513 SAMD8 TSPAN14 TRAF7 PLXNC1 DDX27 PLEKHA3 TOR1AIP1 TMEM156 SASH3 TRAFD1 CAMKK2 GLUL PTGR1 FLI1 NARS2 C2CD3 SCRN2 ARL6IP5 REEP3 BTBD2 CHD2 TET2 RASAL2 CTH AUH TPST2 NOL10 ABCB9 GSDMD KDELR3 APBB1IP IDO2 TRIM26 ITGA5 SAMD1 SLC27A6 MXD4 CCDC191 FAM20C ATG4A SENP2 PYGL UQCC6 TIPE2 CHD1 CHI3L2 TENT4B MX2 LRIG3 RUNX3 PLSCR3 ANKRD46 ADO PRR5 CASTOR1 RALA NLRX1 FCHO1 EHD4 CRY1 MAGI3 IFI35 PDGFC DCLRE1B HERC5 GLUD1 METRNL STAT1 TMEM106A SNX29 OTUD4 ZHX2 PSMA6 CASP8 DPH3 BTBD6 ABHD14B COX6A2 USP25 COQ10B GLRX5 HACD4 OGFR MAFK COG5 TMEM205 C19orf12 PCF11 ADAMTS6 ARHGEF3 ZNF362 MTRF1L CEP152 TREM2 SWT1 DISC1 PARP4 SLC22A15 MILR1 TMEM150B UNC13D ATP8B4 SELENOP HDAC5 RAMP2 MGAT3 PGP C15orf61 SNX25 TRAF3IP3 GCK ABHD12 ARHGAP18 TRAF3IP2 SLC68A1 MLLT10 FCHSD2 SLC7A5 ZNF639 TRAPPC3L AGFG2 ALDH1L2 SLC25A29 FAABTP KIN SCAMP5 EXOSC5 TRIB1 MSH2 HERC6 MMS19 FBXL4 FOSL2 DPP3 CAMKK1 SLC38A12 UPP1 TMEM26 GDAP2 TTYH2 WHAMM CTDSP1 OIT3 RNF166 CASP3 RAB34 TAB1 FECH FGF11 ADCY9 GLIS3 FUT8 SLC27A1 SRGAP1 NOXO1 LRRC75A LRRC8C ZNF618 TOB1 ATG10 ETV7 SERPINE1 SMCHD1 SLCO4A1 FAM89A SLC12A6 DMD DUSP1 KDM3A ISOC1 LGALS8 VPS54 TNFRSF9 RUNX1 HFE CNIH4 CLCN3 HMOX1 RNF44 COX7A1 SECISBP2 GPR18 ZBTB5 PABIR2 AKAP7 MIMS2 TMEM50B KDM5C PPP2R5A PPARD EPCAM COL14A1 ALDH2 KDSR DAGLA ISG20 GHSR AMBN BTBD8 SIGMAR1 DECR2 BTK THTPA STXBP5 CFAP126 CTC1 SOCS7 KCNN4 AOAH SETD9 C1S YPEL3 ATAD2 ZNF219 NBR1 ARF5 FIP1L1 HPCAL1 PIK3CG FYN TUBA8 LIMK1 ENO2 RGS10 CDS1 GALK2 MAP7D2 ATF4 TSKU LBR KLF8 EWSR1 HAP1 CHRNB1 CASP1 ALDH3B1 DZIP1L ABHD17B SOAT1 DTX3 FRRS1 CRACR2B BCL7B SLC25A40 BAD NECAB3 NCEH1 MMAA LONRF3 PIK3CA DBP THEM6 KAT2B DNAAF11 ADSS2 ENDOG CEP250 HHEX ANKRD50 MORC3 TOMM40 PADI2 TRIM7 RICTOR NEIL1 ZFAND2A NT5C3B BLTP1 PRR5L PRKAG2 HES7 KIF21B CNOT4 TM6SF1 TAOK3 CLPP NT5DC1 CAD BTAF1 PFAS CYREN ATP13A3 TMEM144 TAX1BP1 TRIO ST3GAL3 RAB2A JADE1 GRAMD2B TMEM223 FICD PPP1R14B SCARB1 ENKUR IFITM3 NDUFB10 EPS8 RRAGC CNPY3 CORO1C H1-0 DNAJB2 SLC18A1 DARS2 EPHX3 RMI1 RPAP3 ETNK1 RFWD3 TLCD3A NCK2 PLEKHM3 LMNB1 SULF2 ASB13 PARN OSER1 HADH SLC35D4 NPL LEPROT TTC8 ECI2 FRZB LMO2 H6PD SLC25A20 ANKRD52 PITPNC1 CHPT1 THAP5 LONP2 DUS2 TICAM1 HDHD5 FARP1 PACS2 CARD9 DAB2 ACOX2 SNX15 RIN3 MRPL34 QTGAL AMER2 ETFRF1 MRPL4 FAM111B PNPO DENND3 ARMCX4 TMEM229B LRRC46 ESRP1 STAT3 SGK3 DHX8 SAT1 DOCK8 BACE1 SCLT1 CHST3 CD53 GIMAP8 SDHB CLN6 SIRT5 TCEAL1 WWC2 TYSND1 OSBPL1A CLEC11A SUPT6H RBFOX3 SQLE AMPD3 CD86 CENPH ABTB1 MXD3 ZNF280B NMI TMA16 DUOXA2 SMCR8 MXI1 PLXNB1 MR1 C8orf82 MRTFB PTOV1 HOMER3 WSB2 RAB12 TTF2 RNF103 MMP14 RNF115 STX4 DNPEP RAC1 ADAT2 IARS2 TMEM97 FOCAD SH3PXD2A CCR7 ARHGAP1 KCNK6 ADD1 PTPRJ TNFRSF21 IP6K2 FIG4 BRWD3 TNFSF14 HAUS8 EPSTI1 THBS1 ZC3H12D PDK3 ACBD3 GLCE AGO2 GCLM UBE2D1 PLEKHM1 SELENOS SPAST MOB4 ZMIZ1 RPAP1 EPHX1 IP6K1 TIMM13 HSPH1 C3 TSHZ1 PLAC8 ADAMTS7 MTHFD2 ZDHHC18 BIN2 MINK1 RGS19 CCR1 CEBPB UBAP1 B4GALNT1 EEF1AKMT3 MBOAT1 TMEM71 BAG2 TXNDC16 APRT CCDC107 RFX2 PRKAB1 PHC3 RPA2 SIPA1 FKTN APCDD1 AZI2 MYO10 DAXX RNMT NECTIN2 DOCK7 SS18L1 S1PR2 CBR4 NUDT13 TMEM115 TMEM141 PLXDC1 ABHD8 CNNM3 RAB4A IFI44L H1-3 PELO SLCO2B1 SFXN3 CLEC2B CCDC126 TESK2 HAAO SLC25A13 SLC35C1 ATAD1 ADAR RBBP6 ACE PALD1 TRIM25 FMR1 LRRC8D MARCO ABHD4 WDR76 ASCC1 RBM23 NR6A1 TAP1 OXLD1 HDAC9 PGCKA1 SLC66A2 TRIM56 CDC25B SMIM26 DUSP10 SCIMP SMAD6 DLG3 CNR2 SOX15 SNAPC1 ATIC OCSTAMP LIMS2 ZBED1 PTPN23 EEFSEC EIF2B3 SH3BGRL2 SMURF1 RFX5 RASA1 ATP1A1 CDKN2C RNF169 R3HDM1 NISCH PRAM1 SHTN1 NAB1 SH3GLB2 IRAK1BP1 ASAP3 NGLY1 NIPSNAP2 TGM1 DHX36 LRRC24 ZFHX2 ZCCHC2 RC3H1 THRA TESC UBAC1 CLEC5A MEIOB RGS14 ITM2C EZH2 C5AR1 HMCES STK3 NRROS RNF114 OSBPL9 INHBB EMCN TMEM117 CBX6 HLA-DOB HRAS ZDHHC14 MTAP SGK1 KHNYN STAG2 CBX8 OSBPL5 DOT1L TFRC CARMIL1 SOWAHA KLF9 DCXR CEP44 MAP3K3 RNASEH2B MRPL12 RGL1 FUOM PAOX ERAP2 SLC41A2 SBNO2 TNFSF13B CCDC6 MESP2 DDB2 RAP1GAP2 ALKBH4 KCTD13 MAP3K6 ANKH LYL1 FDXR BCL10 PEAK1 TMEM65 C19orf38 PXK MDN1 GALNT6 COQ10A TYMS TNFRSF6B RELL1 CTDSPL2 LDAF1 ABCC9 LAPTM4A TMEM52 IDE FAM219B EIF2AK2 FBXO11 ENTPD6 SMG1 FSTL1 IRF2 PREB THOP1 FBXO48 TMEM254 TIA1 ENTREP3 NBEAL2 TOR1AIP2 ZFHX3 PFN1 PTK2B GAB3 IL4I1 PTPMT1 FAN1 POGLUT1 TRMT2B DDAH2 RWDD3 GCNT1 ZNF239 COMTD1 SLC46A1 TSPAN13 SLC13A3 ENOSF1 FMO5 PSMA3 SNX6 WDFY1 CHAF1B VKORC1 PDE3B GMPR RARRES1 SRP19 IQGAP2 CORO2A PRKDC ERCC1 PML GZMB GEMIN8 FGFRL1 BDH1 SYDE1 MCRIP2 CYFIP2 TSKS WBP4 OSBPL8 MTFP1 PARP2 CD209 EEF2K NACC2 RPS6KA5 DNTT RANBP17 EPB41L3 PNPLA2 HNMT VPS13C IFT80 COLGALT1 L3MBTL3 CMBL GDF9 MPDZ SPSB1 MGAT5 PDXK MAF ECHDC1 PRRG1 VDR PLAC9 GPATCH2L ESRP2 MYBPC3 SERTAD1 SAMHD1 ADCY5 ST6GALNAC2 MINDY1 DDX24 ACACA SMAD9 CDHR4 AGPAT2 MICALL2 LYN SLC38A2 PHF11 VPS37A CRYBG1 GTF2H1 NDUFAF2 SYTL5 PNPT1 STN1 MLEC ARHGEF40 CAMK2G TPM1 SLC25A24 TIGIT LIG1 AZIN1 ANKRD66 NHLRC1 RBBP9 MBTPS2 CCDC86 STIP1 CAPN3 CKS2 CAGE1 DYM PHEX MED25 EPB41L4A CNIH3 PHACTR2 TIMM8A SETDB2 MARS2 PTGES3 PHLDB1 FAM43A C5orf22 PEX11G ARHGEF25 TLR8 VSIR PCYOX1L CHRNA9 PAMR1 WDR93 ABCG1 XPOT PRMT7 CREB1 SPIN3 SERPINI1 E2F1 UBXN11 SAMD4A NFATC1 PRELID1 CTLA4 TYK2 PDCD10 RASGEF1B MAP3K13 FBH1 SMAGP ASNS PPP2R2A VXN SNX30 NR3C2 BID MBOAT7 FOXO4 PHYHIP SIRPB2 DBNDD2 CSRP2 SLC25A43 TMEM140 SLC71A2 THYN1 E2F3 NFYB SLC30A7 CRYZ ZFYVE21 CA5B ECT2 BCAS3 CMTM6 PIP4K2A ARHGAP31 CUL2 DGUOK SLC1A3 HR PRRT3 SLC35D1 RFTN2 DYNLT1 ZNF189 DNAJB9 CYB5R1 AXL TUBD1 CDC26 HYAL1 MASP1 PLCD1 GPATCH11 RAB7B RAB11FIP3 GPBAR1 P2RX7 TK2 PTGES2 PRKAR2A OSBPL3 CUL7 SLC60A2 CTU2 MYCL ITGA7 KLF2 TTC9C DGKD PELP1 HMGXB4 MYOF ZMAT3 NAA30 SLC25A1 SAMD9 USP5 PREP MAPK8 HMMR NOA1 CIDEB EEPD1 GFOD2 SNX9 IPPK CD302 CEP41 CAMTA2 RELT MKNK1 CLIC3 SETD1B TMEM238 GSTK1 ASB4 SYNGR2 ZDHHC20 CDCP1 EFNA5 MACC1 STX17 FBXL17 SLC22A3 EIF2AK4 SYNRG RUFY1 KIAA0930 RIOX2 GGA2 BMP1 CPPED1 EML4 NOTCH3 IER5L KLF7 CARNMT1 TNFSF12 FBXO17 MMS22L NFIL3 TMBIM6 PXYLP1 TTC31 DHCR24 USP15 COTL1 TIGAR PARP11 RNASEL NIT2 TGM2 TCFL5 EXD2 TBC1D9B PANK3 TACC2 PRRG4 PDGFRL TRMT11 MAP3K7 TMEM120A CFAP36 VPS11 DNAJA4 ADAMTS15 GBP2 ABHD6 KYNU HLA-DRA NOL6 HPSE PARP12 CLMP LCA5 SLC46A3 TAMM41 MESP1 CXCL9 DROSHA UBA7 RXFP1 MPPE1 ZNF804A PGAP6 SPAG1 RNF125 RMI2 P2RY11 CYBRD1 TAPBP AP1G2 AEBP2 AHR PDCD1LG2 CHMP7 LEF1 CFL2 KLHDC8B CREBRF CHCHD10 PAK1 TEP1 WAS PROSER1 RADIL VCPIP1 ITGA4 GBE1 SYNM NFE2L3 EMP1 GIPC1 FN3KRP ACVR1 ZC3HAV1 NCOA3 ELOVL5 PARVG TRAF2 DLG5 SLC25A23 ANKRD39 SH3PXD2B CASZ1 FAM149A RCAN3 LMO4 RELCH SLC7A6 ARHGAP25 LIPT2 IRAG2 HSPB6 IVD YJU2 NAAA ACCS CGAS MRAP2 SC5D HIC2 OSM MAX PER3 C5AR2 DEXI ARHGEF16 CLSTN3 INPP4A TMEM268 SKI NKIRAS1 DNAI7 RUBCN SGSH NSD3 GTPBP1 CD163 NAALADL1 SEMA6C HDDC3 RIC1 MXD1 CCNJ AFG2B SFXN2 VRK1 STRIP2 NPTX1 TRIB3 DNAJC1 UBTD2 HK3 DENND4B EHBP1L1 CEBPE RGS12 ZDHHC9 SLC25A15 MTMR12 DPY19L3 CTF1 ATAD5 PLCB2 ARV1 SFXN5 TTC13 PPP1R3E DOCK10 SLC29A1 TMEM145 BAK1 ALG6 FBXO9 C19orf81 DHRS9 SNX24 ITSN1 STRADA C21orf91 TBC1D8 BRPF3 SCMH1 KIF27 AHCTF1 ERO1B SP110 ZSWIM4 ATG16L2 PIGN GLIPR2 ACAD11 ITGB5 LYPLAL1 CELSR2 AQP11 NBN POLD2 STAT2 PCBD1 IKBIP NT5C2 NABP1 FAM111A HSH2D CITED4 NUP153 TENT2 PSMF1 PIK3IP1 ICOS OTULINL SFXN4 NYAP2 NUDT22 MERTK PEX26 USP18 ALAD CRYBG3 FBXW11 XBP1 TOR3A COLEC12 MYO1F PON2 SLAMF8 ESYT1 FAM91A1 AZIN2 ASS1 ADAP2 THRB NAA10 KRAS METTL8 GPR34 KRT23 TGIF1 FRMD3 WASHC1 MED13 MACO1 GLTP BRCC3 PLXND1 SRC CORO1A ARVCF FAM76A XRCC3 C5orf24 SUCO NENF VMA22 FYTTD1 AGPS ATP23 BRCA1 PDK2 PTPN13 ACAT2 MOV10 HGH1 EMB MAD2L2 TCF4 ARHGAP45 C1QTNF2 MCM3 MSH3 INTS2 TDRD7 STAT6 PPFIA3 C1R MMP28 SFMBT2 FBXO30 RNF24 CDKN2B DRC3 FAM120C TBC1D32 DLAT VAV2 RSAD2 GNG2 CHSY1 RASSF5 JCAD CBX7 PCYOX1 STXBP1 CNOT2 CASP7 RCSD1 GTF2I RPS6KL1 ARHGAP23 PPTC7 TTLL12 CCM2 DIP2A ZNF281 TP53INP2 CMKLR1 SBF2 FGFR1OP2 FBXO7 OASL PLAAT3 ANKRD28 NLE1 SUMO3 TMEM52B GCNT2 ACTN1 AGBL2 STX7 CFD BAG3 UBE2L6 STK11IP RASGRP2 TPD52L1 IVNS1ABP FAT1 NCOA1 SEMA7A EMC9 SGPP1 WARS1 MEX3C DNAJC13 PREPL SAG TBC1D1 RAI14 UNC93B1 BAHCC1 ERCC5 PLXNB2 RHOBTB2 ETV5 ABHD16A CAB39L PGM2L1 ATP13A2 C1QL2 JAK2 FLOT2 METTL1 RNF170 ADCY7 RBM15 IGSF3 CTIF MMP12 SDCCAG8 RASGRP1 FBXO39 IFI44 TMEM131L ATP6V0A1 RNF213 PSMD7 GOLIM4 CYB5A SLC22A23 RAD9A ADGRG6 SLC45A4 ACAP3 MARVELD1 PLEKHA7 MICAL2 ERLIN2 CNDP1 APP LRP8 PSD3 PTX4 CD37 NTN1 PRKCE ABCB6 PRIMPOL ZFP36L2 SLC16A14 SMARCA2 INPP4B TMCC1 SDC3 IL12RB1 SH2D6 CYP4V2 MICAL1 SMNDC1 SLC26A2 AKAP1 RILPL2 WDR7 FAF1 PTPN6 PKN1 HEG1 CIITA SNX18 RASSF4 ANKRD16 NDUFS3 GNAT3 MAP4K1 SYNE2 SASH1 MPV17L2 VARS2 CDC42EP2 NRM SEMA4D PLEKHF1 ATP11C STX1B FGR GPBP1 HSPA13 TEX264 EVL IPO13 DNAJB1 FAM20A CLCA1 RBM4 PALM FNDC3A TMEM243 MCM10 CREB3L4 TMF1 MRPS14 TYRO3 CCM2L MIER3 MCTP2 MAGIX CMPK2 RRP1B CMTM3 ZBP1 MAD2L1BP SMPD2 RPS27L STRN KIF18A DNAJA1 ADA SHISA4 IRF7 IGFBP4 CASP6 ITPK1 CMTR1 TAX1BP3 CFP SPTBN1 AQP9 TARBP2 TGFBR2 RARG PYCR3 NIBAN2 DENND1A NUB1 ZNF598 TAPBPL MCM4 UQCC3 STEAP3 NTN4 ACAA2 ZFAND4 MREG MCM6 INTU TP53BP2 SRSF3 TEX2 PSMB9 PARP3 G3BP1 USP6NL SSBP4 STARD3 GALT JADE2 EXOSC7 UBL3 LRRC59 PUS7L INPP5D FAM53B ENTPD5 TGM3 ALG5 PDE5A LGALS3BP ACAD9 PARP9 CXCR4 C9orf152 CIP2A ADGRE3 QTRT2 IFNG EHBP1 MLLT11 EARS2 LANCL1 SETX SLC7A8 FABP3 TMEM150A ANKFY1 EVI5 CCL17 PLCL1 GRK5 MTHFD1 CCDC71L HDGF TLK2 GANC TMOD3 RGS2 MCCC2 ADAP1 DOK6 TRAIP CCDC50 ARHGAP22 HCN2 CHORDC1 LDLR KLHL13 SLC2A9 PARP14 HIRA HMGCR NAGLU RLF SFXN1 ARG1 FUBP1 UBQLN4 RAC3 ITPRIP ABCG2 NAE1 DTX3L ERG28 IL17RC CYTIP DCAF10 CHDH RNPEPL1 TGIF2-RAB5IF UBXN7 WASHC4 UNC119 GPR82 ZBTB39 BCAR3 RRAS DNMT1 TOR1B TTYH1 CD2 TXNRD1 HMGB2 TECPR1 TSSC4 ZYX SEMA3C PSMD3 PHLDA3 SHFL FBRS FSTL3 NEDD4L ENOPH1 RFTN1 FUNDC1 PAM IFT27 ST6GAL1 DDX60 KDM5A RPS6KA4 ALDH7A1 FURIN COQ8B ACSL5 PBX3 BMPR2 ACTN2 PRF1 TLE4 SGCB NLRC5 ANAPC16 LNPEP TMEM143 TNFSF10 TMEM17 MALT1 CHRM3 PLEKHA4 WDR91 BBX BST2 TSEN34 CBLN3 JPH4 METTL21A DLEC1 TMEM154 SLC25A17 L3HYPDH NSMF NT5DC2 SLC49A3 IMPA2 RNPEP LIN52 IFT25 RGS8 SMAD4 GNG11 TPCN1 LPCAT4 PAFAH1B3 RAB3GAP1 CAMK2D HERPUD1 RBL2 CDC42BPA TSPAN2 SACS TUT7 AP1S1 TPCN2 FKBP5 B3GNT3 ARHGAP15 MATK FGD4 NTHL1 MDFIC EVI2B S100A10 TAB2 SLC27A4 HTR7 GTPBP2 ACBD4 PAN2 ZPBP FRYL OPTN RPUSD1 CHST15 PSMB8 GPAM LPXN OAS2 PTPN12 SIGLEC1 MASP2 GMFG MEGF9 ZDHHC8 SP7 TRMT61A BMF ATRN USP42 TCTA ZNF791 REV3L RBMS2 RCAN1 CPB2 SPIRE1

Column: Data_Sheet_4.xlsx-Intersection_gene_list-Unnamed_12
Caption: unique genes and their GO terms is available in the Supplementary Figure S5 and **Supplementary File S4**  Click here for additional data file
Genes (363): RMP64 PCDH8 THAP3 RGMB WDR74 HGF PIMREG LTA4H ZBTB7B CEP85 LARP1B DUSP16 RBBP6 ZNF713 DUSP1 ZNF662 TUBB6 TMEM186 CLCF1 ARX DNMBP HPS6 MAPK14 LRRC8C SEMA4B PRDM8 HSPA1L RGS2 ZNF383 RBM12B ZBTB3 ZSWIM1 RBM18 YAP1 LIF SLC25A25 NRIP1 MAGEF1 LZTS2 GPCPD1 MEPCE PRMT6 SPSB2 ZYG11B KMT5C NR2F6 CITED2 IQCC GPATCH4 PPP1R3C IL4R PTGS2 FOSL2 PDLIM5 RCN3 OTUD1 CASP9 DUSP4 ZNF526 MLH3 TNF ARL4C TRIM41 MSL1 DSTYK CEP97 TRAF3 JRKL AFF4 DHDDS DDI2 HAT1 ZNF319 MTRFR IFNA1 SMARCA5 MAFF FRAT2 POGK NUP43 OLR1 ELL2 GPD2 CEBPE LPIN2 GFPT2 IRF2BP2 DEDD2 EDNRB EGLN2 FAM177A1 AREG IL6 INHBA IFNG ZSCAN16 NLRP3 LRIG2 ZBTB42 SDC4 NLRP12 CCDC87 DNAJC16 NME3 CENPC SLC17A5 SLC35A5 ARID5A UBTF EREG STAT5A SESN2 ZNF688 SESN3 ERF MRPL28 DUSP6 TRIM8 PHC2 EGR1 DCLRE1A FRAT1 XKR8 RASSF2 NOCT ZNF703 COX19 ZNF48 B4GALT6 MED1 AHCY CDK19 LONRF1 CH25H ZNF574 MACIR KDM6B EHD1 AP5S1 ABRAXAS1 PPP1R15A SWSAP1 C1orf216 IL10 PHF23 THAP11 TOPORS FBXL19 TMEM267 BCR SLC4A7 ZC3HAV1 TBC1D9 TRIP10 RGS4 ZNF514 CCL20 ZFP64 EHF SIAH1 CCDC137 MIOS SLC39A10 NR4A2 DESI2 IGF2BP3 ZNF668 PRDM2 C19orf44 TFCP2 ZBTB48 KCTD21 ORC5 TADA2B ABHD10 TCEANC2 DNAJC28 MSL2 PRMT2IP ZNF646 DOK3 TMEM102 TXNIP ZNF174 ZBTB1 ACKR2 HIP1R TNFSF8 MAPKAPK2 BACH1 DCUN1D3 TRIM35 SGMS2 EFNB2 LTA GATAD1 CEBPB PTGER2 STARD8 ZNF740 CNPPD1 CSF3 CDC42EP4 STAG2 FRMD6 PDP2 MB21D2 ZNF182 ARRDC4 BORCS6 IFNB1 RAPGEF2 ELOVL7 RND1 MAST3 SLC30A1 ZNF649 SMYD4 RYBP B3GNT5 TCP11L1 ZNF282 ELF2 ZNF250 LYSMD1 C19orf47 ZNF140 PHLDB3 DNAAF2 PLEKHF1 CEBPD PELI1 TMEM70 INAFM2 C1orf74 CASP8AP2 PLK2 PRDM1 PPP1R3D TIRAP PPM1K SNAP23 TRIM32 TBC1D10B NPBWR1 ZNF175 ATF3 SERTAD3 RGL1 ZNF584 ZNF10 GLUL TRIM59 POMK TRAF6 IL10RB GPR85 PCMTD2 PEX11A MBLAC2 ZFP90 DFFB KLHL25 TANK DYRK3 CSF2 LRRK2 ICAM5 CLP1 COA4 PLEK SNX33 ZFP14 F3 ZNF287 ING2 FFAR2 TMEM120B ARG2 IL23A KBTBD4 SOCS3 NFKBIL1 ZNF768 PATZ1 OSER1 GTF2B ZNF2 SOCS5 PHF13 TBC1D2 MFSD2A ZBTB14 SERPINB2 ZSWIM3 UCP3 RELA KDM3B ZNF322 ATP2A2 PTGIR ANKRD33B MNT IL18 RSBN1L DOK1 PIP5K1A IRF8 BATF3 PHF12 CEP78 RIMOC1 PHF6 NUP62 RIT1 CHKA ZFP36L1 LENG9 RGS16 ZBED5 DUSP8 TNFSF9 FPGT B3GNT7 SLC25A19 IL16 FAM222A TIPARP FAM53C BEND3 ZUP1 SMAD4 MTMR1 NOL4L PLAUR SMARCAD1 BICRA ADRB2 ZNF461 PIM2 SSH2 TAB3 ZFP36 CISH SHQ1 IL1RAP MAP3K5 GTF2H4 SIRT4 SLC35G1 PAQR8 BCL6 HYAL2 DTX4 FHL3 GPR160 KCTD12 DDIT4 LIX1L FEM1C B4GAT1 NOPCHAP1 EXTL3

Column: Data_Sheet_4.xlsx-Intersection_gene_list-Unnamed_13
Caption: unique genes and their GO terms is available in the Supplementary Figure S5 and **Supplementary File S4**  Click here for additional data file
Genes (339): BCLAF1 ACOD1 PNRC1 LITAF BATF2 SAMD9 RGCC JDP2 IL4I1 UBA7 CEP44 PSTPIP2 CIITA ZBP1 FAM111B STX11 CCL2 CNNM4 ID3 SLC71A2 RELB ZNFX1 RIPK2 CASP10 NEURL3 RNF19B SNX18 CACNA1A CD274 MIDEAS RGS1 HES4 FOXJ2 PDK4 RARA TNIP3 ETV3 C2orf69 HSH2D CNP RIGI ACAP2 RFXAP MX1 CCR5 GPR171 GVQW3 CD69 SLC36A4 VCPIP1 TMEM243 FOXS1 RNASEL ITGB8 IL6R CCNG2 STOM PIM3 ALAS1 UBE2D1 WARS1 TMEM26 TMEM229B TAP1 JCAD CD40 IDO1 TIGD7 PLEKHA4 DEPDC1B SIDT2 DNAJB4 TEC B3GNT2 RSAD2 CLIC4 NOD2 CXCL2 ERRFI1 IL2RA CDK12 NFKBIZ IRF1 RNF152 MIDN NECAP1 KIF27 TP53INP1 ANXA1 REL HMMR TMEM52 S100A2 FGL2 SLC2A6 C3orf38 CXCL9 FILIP1L WTAP RNF39 UBE2L6 MOCOS CD80 PPA1 FAM81A SERPINB7 DAAM1 RAB30 IL27 DMXL2 CFAP74 ITPRIP IL1B IFIT1 ARHGAP9 IFIT5 HERC5 ABHD17B MXD1 ZNF697 SAMHD1 CFAP36 MCL1 TRIM21 IFNLR1 SNX21 IRF2BPL OASL CHST4 SLC25A28 ZSCAN2 CXCL8 TSC22D1 TRAF2 HEATR9 UBASH3B RASL10B HMGN5 EDN1 CALCOCO2 DDX3X ACSL1 ICAM1 PTGES3L CMPK2 STN1 IL27RA SEMA4D AARD DTX3L PANX1 MTNR1B ARL5B TRIM56 RND3 CCRL2 PKIB CMTM6 PIK3CD ZNF791 STEAP4 PRRT4 BNIP5 TNFAIP6 SLC11A2 ABCC9 TFEC SIRT1 JUNB VCAM1 DUSP5 ID2 TRAF1 DAXX ZC3H12C CFAP184 DUSP2 LYSMD2 ARAP2 WDFY1 GAREM2 DDX60 DORIP1 FKBP14 NAMPT CCL3L1 RASGEF1B JAK2 IFI44L ZNF599 FUNDC1 BCL2A1 CCL5 IRS2 IL23R TRIM38 PSMD10 MCOLN2 BTG2 DEUP1 BSPRY CFLAR STXBP1 CLIC2 TIGD2 CD14 CENPU DHX58 DMD P2RY13 ATF5 PCNA ACER2 MSC FBXL20 BCL2L14 ZNF449 ADAR RHPN2 CLEC14A DLL1 IL7R KLF4 TNFSF10 PGAP4 MARCKS NFKBIA IL1A MAP3K8 CXCL11 TNFSF13B TFAP4 ISG20 P2RY1 IFIH1 IRAK2 ATAD5 SOCS1 LPAR6 ADAMTS1 ZCWPW1 TRIM65 THNSL1 SAP30 JAG1 RUNDC1 VNN2 CHST14 KLF5 HS6ST1 SPRY2 C21orf91 FAS PMAIP1 PABPC1 CD38 PARP14 ILDR1 ENTPD7 GADD45B BCL6B PNP OSBPL7 CLMP TOB1 TOR3A TENT5A DUSP7 SLA MASTL ABCA1 CBLN3 STAT2 SOD2 SUSD6 PIK3AP1 GPR84 MTCP1 CDHR4 ANKRD22 NFKB1 PALMD PPIF IFIT2 CCL11 MTURN OAS2 NUPR1 TNFAIP3 TIFA ETV7 TRIM26 RNF19A CD48 MNDA TLR2 TNIP1 IL6ST RHEBL1 C9orf152 RGS5 HLA-DOB FMNL3 RMI1 MRAP2 ISG15 RBM47 CXCL10 KMO SLAMF7 OPTN TIAM2 AMOTL2 SMAD7 SOWAHD PPEF2 SLC19A2 P2RY14 IFI44 ARL11 MLKL NFKB2 ZBTB5 AK7 PDE4B IL15 RFTN2 KLHL22 ABL2 FBXO30 MOB3C CYLD N4BP1 PARP11 MX2 FASLG AP1S3 MORC3 TMEM47

Column: Data_Sheet_4.xlsx-Intersection_gene_list-Unnamed_14
Caption: unique genes and their GO terms is available in the Supplementary Figure S5 and **Supplementary File S4**  Click here for additional data file
Genes (1078): CNOT4 C4orf46 TMEM201 NUP98 PDCD1LG2 ANKH FYTTD1 CYFIP2 PDGFRL SKI FAIM TST URB1 TXNDC16 TMEM8B TMEM97 TCEAL1 SMAD9 FAM91A1 SAMD8 RANGRF PRR5L SPIRE1 ADM PABPC4 SRSF3 CHPT1 HDAC9 MYO1E ATAD1 METTL8 MXI1 C2 ETS2 NTHL1 RSAD1 PML PRIMPOL TRAF3IP3 LONRF3 CASP6 AQP9 PTGES3 PIGN CD163 TCIRG1 TESC RFX5 CD101 USP15 PARP9 SLC68A1 GTPBP2 PITPNC1 ANKMY2 IPO13 SCLT1 ELF1 ARHGAP45 ITGB5 RAB11FIP3 TARBP2 CDKN2B NSD3 HDGF DOCK10 GGN CALHM6 TLR8 NFKBIE TIPE2 BRD3 EVL TBC1D2B THEM6 TRO ZHX3 ATG5 ATP8B4 ENTREP3 ZNF280B KLHDC8B RPS6KA5 RAB12 SIGLEC1 RUBCN ECT2 PNPO C1S RASSF4 BAG2 ATG4A PEX11G DNPEP MAMDC2 PCF11 THRB MAP7D2 BRWD3 ARRB2 ZNF239 IDO2 ATRN EVI2B KIAA0513 TENT2 MACO1 MERTK HDAC6 STEAP3 ABCC5 INPP4A METTL1 NLRX1 BID CCDC107 TPM1 FAF1 GM2A CEPT1 TYRO3 LNPEP ZBTB20 ZFAND2A C2CD2 BCL3 ENPP1 BPNT2 HHLA2 NAAA CRLF3 CFD SUCO E2F1 CRYBG1 MOB4 SLCO2B1 VAV2 RAB3A PYCR3 RCAN3 LGR4 SERPING1 DYRK2 STXBP5 SFXN5 SLC7A8 HHEX ZMAT3 OTUD4 HYAL1 STRADA TRAIP LBR SAT1 NOTCH3 SH3PXD2B SLC48A1 SLIT2 COLGALT1 STING1 OTULINL PAOX GPR82 ANKFY1 SLX4IP ARL6IP5 ZBED1 FAM219B ACOX1 HSDL1 UQCC6 CNIH4 C1QL2 CMTR1 PTPRJ LTB4R IRAG2 SLC1A5 QTRT2 DPY19L3 NFE2L2 PLEKHA7 SLC5A4 PDGFB SACS TBC1D9B C19orf38 METTL21A DNMT3B JADE1 SLC25A24 AGFG2 PLAC9 IGFBP4 FBXO48 SLC35C1 MACC1 ABCB9 MEGF9 HMGB2 RADIL TSKS RILPL2 SMAGP SC5D PHF21A NBEAL2 CYP7A1 GIMAP8 CYTIP TMEM150A MAP4K2 STK11IP IRF2 FAM111A ACAA2 SRP19 ERAP2 FSTL3 EMB TRIM5 SLC13A3 CLSTN3 CLIC3 HLX PTPN6 MRI1 STRBP MED13 TCF7L1 LMO2 NOL10 TLK2 HGH1 PARN DRC12 MAP3K7 ABHD4 KLF7 BLTP3A SLC22A3 PSMB8 RUFY3 SERPINB8 QTRT1 SPIN3 TET2 PRKAR2A UNC119 CASP8 ARHGEF25 MR1 CORO2A RNF125 TMEM50B INPP1 TYSND1 MAD2L2 SFXN1 TMEM140 RFWD3 C19orf81 EIF2B3 ACACA SNX6 DDB2 ITSN1 TMEM223 AGO2 SMOX SAMD1 CEP152 CPB2 DDX27 TRAFD1 FAM89A CASZ1 RAB23 APBB1IP SDHB TENT4B LIPG B4GALNT1 MCCC2 IER3 SARM1 ILRUN VARS2 JPH1 ASB4 SLC40A1 LGALS8 HEATR3 DCSTAMP AP5M1 LPCAT4 FNDC3A SHISA5 CIDEB MICAL1 CCSAP RBM4 PSMB9 CD86 EIF2AK2 SHFL TRIM25 SAG THBS1 PTAFR LRRC25 PMP22 ADA LMNB1 HSPA12A NPL UBXN11 MCM6 FAM20C PDGFC AMBN PLA2G2D HORMAD1 MYCL ELOVL5 ZNF251 WDR76 CUL2 PXK MIMS2 RNF213 RIC1 FAM107A PSMA3 NECTIN2 CDC42BPA NFE2L3 TBC1D32 VPS37C SLC25A38 PAG1 CAPN3 RAPGEF5 STX17 HAP1 SLC46A3 CBX6 MGAT3 XBP1 BHLHE40 NYNRIN NBN RGS14 S1PR2 GNG11 ARHGAP18 CCDC126 EEFSEC ATIC PARP12 TICAM1 TNFSF11 RMI2 LPXN NCOA1 COXFA4L3 PRRT3 TMEM154 INPP5D MOV10 CRACR2B ANKRD66 C8orf82 UBTD2 KIFC3 FGR PNPLA2 RBBP9 TGFBI EPHX3 TAPBP USP6NL POGLUT3 AMPD2 SLC24A4 CADPS2 KHNYN DAGLB CORO1A SCARB1 CD2 ZCCHC2 ARHGEF40 CSF1 SCIMP CLCA1 ALDH7A1 NINJ1 RHBDF2 TACC2 NAGLU IFT25 TPD52L1 HR PPP1R14B PHACTR2 HERC6 SURF2 PLCL1 BIN2 RASGRP2 PIGY SMIM3 TAMM41 CMBL MMS22L TSPAN13 HES7 PPP3CC NECAB3 RUNX3 TTC9C SLC25A13 LMO4 IFI35 SPSB1 IVNS1ABP PRRG1 ATP9A SFXN4 DOT1L ASRGL1 NLRC5 RELT EZR WAS DNMT1 SNX25 PLCG1 MPP1 EXPH5 GPBP1 TREM2 TBC1D1 SECISBP2 ITGA4 ATP2B4 TBC1D22B SULT1C4 NRP1 TAPBPL RAB4A UGCG IKZF1 DDAH2 PYGL PDK2 EXOSC5 KLHL13 NACC2 SEMA4A SLC10A4 PLEKHA8 GAMT FAN1 CALHM2 ARHGAP23 BRI3BP CBR4 OGFR SH3BGRL2 TOMM40 RCSD1 SPTBN1 TAX1BP1 ASB13 CDK5R1 UTP20 DGKD TDRD7 RALGAPA2 RNF114 MREG WASHC4 CHAC1 RPS6KL1 ECHDC2 CAD RBFOX3 CHCHD10 HECW2 DUSP10 SLC37A2 GTPBP1 ELL ZFYVE21 ENOPH1 APRT NDUFAF6 FRMD3 CTDSPL FGF11 PTCH1 PRRG4 ETV5 DROSHA SFXN2 PARVG DTX1 ZNF804A AGRN RNF103 SLC46A1 RFLNA TCFL5 RC3H2 ALG5 BLTP1 AFAP1L1 PLSCR3 BRCA1 MBOAT1 MED25 TRIM14 ABCC3 ATP1B1 BLNK SERPINB10 HPCAL1 ZNF598 RAB34 LETM2 GDF9 CTH TM6SF1 BAG3 NBR1 CA5B SNX24 DTNBP1 EMCN ZNF395 TTC3 MARS2 NKIRAS1 RASSF5 BTK HEG1 ZDHHC20 LIPT2 MPZL1 PPP1R3B ZDHHC7 RIOX2 PTGR1 ACAP3 HACD4 CYBRD1 SLC4A11 ISOC1 FGFRL1 COX7A1 KCTD13 LAP3 SLC27A4 PTPN13 AGBL2 UNC93B1 TRAM2 PACS2 DAB2 DISC1 ELMO2 XRCC3 WFS1 LIMK1 SYNE2 STRIP2 LGALS3BP GTF2H1 ANKRD49 SLC16A7 DAPP1 BAHCC1 TEK CNDP2 ORAI2 RRBP1 AMIGO1 MTFP1 PTGES2 MTMR12 ABTB2 BHLHE41 PIK3IP1 CYP4V2 LRRC75A NIPSNAP2 ABTB1 HDAC7 TXNRD1 NT5DC1 ST3GAL3 SLC45A4 PRCP CSRNP1 PFAS MAX GZMA AQP11 PHC1 SLCO4A1 MAT2B MASP1 PSMF1 DPP3 CSRNP2 NPTX1 SFMBT2 PASK IRF7 TRAPPC3L PTOV1 C5AR1 NISCH HIRA CCDC85B PARP3 SLC12A4 CARD9 TTF2 COQ2 CCDC86 DUS2 SERPINF2 KRT23 VDR SLC60A2 SGPP1 COL14A1 GBP2 EPB41L3 MCM4 H2AC6 OLFM1 MED11 HAAO BATF PLEKHO1 CRYZ DOK6 GDAP2 GLCE INTS2 UQCRQ UBQLN4 RUNX2 TLCD3A RBMS2 SGK1 PCED1A FKBP5 ATF7IP2 NMUR1 PLCD1 TAB2 GNB4 CCDC6 FIG4 AHR CAMKK1 DPY19L1 SBF2 NGLY1 MYO1D TMEM17 CCM2L ADCY9 TESK2 EEF1AKMT3 ST6GAL1 FOXP4 NCK2 POFUT1 NFATC2IP ACBD3 CLEC2B ENDOG SLC25A4 RNF169 CSRP2 LCORL HRAS CAMK2G CHSY1 MATK GBE1 AP1G2 MMP28 PELP1 DHX34 NAALADL1 MARVELD1 TMEM268 KYNU BAK1 PAM PHLDB1 CDKN2C PLXDC1 ALDH1L2 SHTN1 RHOBTB2 EWSR1 PPFIA3 SNN CRACR2A WNT9A PCYOX1 ADGRG6 EPRS1 GPBAR1 PADI2 GK5 MAGIX TIGAR JUP GYS1 ARMCX4 RELCH MCF2L PHC3 OXLD1 CNNM3 ARHGEF16 RALA C9orf72 CHMP5 ZHX2 PLAAT3 TRIM7 CTPS1 ZNF639 ZSWIM4 FAM53B SPAG1 TRAF7 DZIP1L SLC41A2 SERPINI1 NLN ELMO1 ETFRF1 TSPAN14 EHD4 GZMB MRPS26 MAP3K6 CHMP7 USP54 GALT BST2 SLC29A1 RAD51B IFI6 AOAH FRYL CCDC191 SETX PELO VPS54 IER5L WDR93 SMPD2 LRRC24 ESRP1 KLF9 ENOSF1 CFL2 CRYBG3 IMPA2 ADO SLC27A6 PLAU TOR1B SLC25A29 CIP2A VXN FAM120C NMI PLAC8 TMEM53 ABHD6 SFXN3 CHAF1B ABCD4 SLC16A1 FBXO39 MYO1F FMR1 GLIS3 MARCO HSPA8 AKAP7 BBX MCRIP2 IP6K1 MAN1C1 FLOT2 SGK3 USP25 SULF2 RASAL2 DENND1C PTGES HMCES FUT8 PLEKHM1 RFX2 GMPR SNX15 RBM23 CAB39L PON2 SMAD6 ZBTB10 ZFAND4 GFOD1 NKX6-1 DCLRE1B TGIF2 TAFA2 RXFP1 HACL2 SERTAD1 SP110 SLC6A9 RHBDD1 CYREN ZNF618 FUBP1 ARHGAP25 SLC25A40 TLE4 ATP13A2 APP TOP1 RNF149 GIMAP7 SLC35D1 ADSS2 TIGIT SLC22A15 COTL1 TMEM145 CASP1 RGS19 ASAP3 LAMP2 KDM5A PRAM1 RBL2 ENTPD5 ABHD12 PGP ARHGEF3 LEF1 ZNF362 RAC3 CD84 CTC1 GCK IRF5 RAB11FIP5 USP18 PHLDA1 LIN52 PIK3CG PRELID1 C3orf70 ANTXR2 STARD3 TUT7 CTNNBL1 SIPA1 EMC9 ADAMTS15 EHBP1 SYNM DNAJC1 BDH1 ASS1 PRKAB1 CGAS ARV1 STAC2 NOA1 SCAMP5 AUH TCF4 RAP2A LYPLAL1 DTX3 TMEM71 HDDC3 ESRP2 CUL7 MNAT1 RARB MDN1 MTAP PRNP ZC3H12D EEIG2 FAT1 IFITM3 DNAJC13 GSTK1 COMTD1 TFRC DBNDD2 PRR5 PNPT1 ZFHX2 SEMA6C DLG3 C1QTNF2 PDHB EPHX1 NT5C3B HMOX1 GPR146 ATP23 THAP9 SSBP4 L3HYPDH DYRK1B DNAI7 TGFBR2 GCNT1 TMEM237 SMPDL3A MINDY1 SMCHD1 POFUT3 RRAS PLXNC1 GPR132 WBP4 ARHGAP15 EFNA5 PSMA6 TMCC1 ALDH2 PTK2B C1R MAP4K5 GPR155 RICTOR TNFSF12 SS18L1 LOXL3 BAG1 CAMK2D FAM222B HLA-DRA RNF24 R3HDM1 VWA5A EZH2 PTPN23 EVI5 EPSTI1 TBC1D8 GHSR NRP2 PALD1 PABIR2 NUB1 DNAJA1 BMPR2 ADGRE3 PPARD HSPH1 C2CD3 TBX1 IKBKE XPOT ADCK1 OSBPL1A SLC25A43 AMOT PER3 PAQR4 C1orf198 OIT3 ADAP1 IGSF8 SPAST INSR SLC25A22 GNG2 BIRC3 RPUSD1 TTC13 RASA1 SLC1A3 NLE1 FUOM AXL DECR2 UBL3 ADCY5 FBXO7 NEIL1 SGCB FAM217B UNC13D JADE2 RFTN1 PTGS1 DOCK4 MYO10 PEAK1 CEP162 DNTT CYP27B1 FABP3 SLC43A3 WASHC1 DNAJA4 ZMYND15 RASA3 CORO1C SLC30A9 GPR34 AKAP1 CASP3 ACOX2 PREB VPS13C PRKDC HECTD4 MTHFD2 HNMT LPCAT2 NEO1 JPH4 THOP1 EPS8 ADGRL2 STAT1 PPP1R3E SASH1 PSD3 CHRM3 DLEC1 SNX10 NHERF4 FOCAD PPP2R2A ATP13A3 VARS1 FAM149A SLC7A6 ACTN1 MMS19 LMAN2L ERG28 FRZB RNASEH2B SLC8A1 ABCB6 AMER2 C5AR2 TMEM156 ARHGAP17

Column: Data_Sheet_10.xlsx-LPS_2h_-_Control_2h-Unnamed_6
Caption: the TSS for upregulated genes involved in immune KEGG pathways mentioned above (56 genes) (**Supplementary File S10**)  Click here for additional data file
Genes (18): TNIP1 TNF CCL3L1 MAP3K8 EDN1 CFLAR PPP3CC SOCS1 IFNLR1 RIGI TNFAIP3 STAT5A IL27 CCL5 TRAF1 IL1B CSF3 DHX58

Column: Data_Sheet_10.xlsx-Poly_IC_2h_-_Control_2h-Unnamed_6
Caption: the TSS for upregulated genes involved in immune KEGG pathways mentioned above (56 genes) (**Supplementary File S10**)  Click here for additional data file
Genes (28): PIK3CD IL27RA TNF FASLG OAS2 RIGI CCL3L1 CCL5 CFLAR CXCL10 CD40 TNFSF13B MAP3K8 IL27 IL10RB DHX58 TNFAIP3 MLKL EDN1 CD80 TXNIP JAK2 TIRAP PANX1 SOCS1 IL4R IFIH1 TRAF1

Column: Data_Sheet_10.xlsx-LPS_6h_-_Control_6h-Unnamed_6
Caption: the TSS for upregulated genes involved in immune KEGG pathways mentioned above (56 genes) (**Supplementary File S10**)  Click here for additional data file
Genes (11): CSF3 IL27 IL1B TRIM25 DHX58 RSAD2 MAP3K8 CXCL8 CCL3L1 FOSL1 PPP3CC

Column: Data_Sheet_10.xlsx-Poly_IC_6h_-_Control_6h-Unnamed_6
Caption: the TSS for upregulated genes involved in immune KEGG pathways mentioned above (56 genes) (**Supplementary File S10**)  Click here for additional data file
Genes (13): NFKBIE IL27 PML TRIM25 MAP3K8 TNFAIP3 RIGI OAS2 DHX58 IRF7 CXCL10 RSAD2 CCL3L1

Column: Data_Sheet_8.xlsx-27AC_LPS2H_vs_C2H-Unnamed_10
Caption: and stimulated AM, 1,097 between treatments type and 2,249 between timepoints (Table 3 and **Supplementary File S8**)  Click here for additional data file
Genes (769): SERPINB7 USP15 ADIPOR2 FCGR1A ADRB2 MNDA KAT6A SLC30A1 MRPL24 PCM1 LPP CORO6 ATP8B4 MAX EPSTI1 PPIF BSPRY MSN CIITA FCHSD2 TNFAIP8 YME1L1 IRF1 CALCOCO2 IL27 EPS8 BCAT1 DTX3 VAT1 TAMALIN TNPO3 RASSF3 DNAJB7 DMXL2 MFSD2A MANBA RALA ITIH6 CCBE1 PPP3CC LYST AGR2 TBC1D30 CORO1A CEPT1 NINJ1 CARD6 MX2 SIPA1L1 NEUROD1 EFNA5 TANC2 EYA3 ISG20 PPCDC MYO1G TRAK1 UBALD2 SMLR1 RUBCN PLEKHM1 MACC1 BCL2A1 CASP1 PPP4R1 PIWIL2 ARL11 ASXL1 PTPRJ TRPV2 JADE2 ELF1 ANXA5 NUP98 LGALSL IER5 ACAP2 ETNK1 ALCAM CHD1 ETFRF1 TRAF3 ZNF618 FAM180A LRRK1 C6orf89 DPYSL2 CTNNA1 EEPD1 CD38 DYNLRB2 ATAD2B TES APTX SOS2 NCOA1 RAB31 LIPA ADAP2 PFKFB3 EIF4G3 TCF20 YWHAQ SYT6 SNAP23 LRCH1 RAB35 GCNT3 NEK2 MGST1 IL10 CNP TRPS1 GNA14 SLC1A2 TPRG1 ZBP1 KDM5C ENTPD1 EXTL3 WASHC1 SEPTIN11 CFAP74 ZBTB7A DUS2 SESN2 HERC1 IRS1 MEX3C C5orf24 CD244 DHX58 LRRC8C FOXS1 PPP2R5E SC5D PIK3R6 RXRA RIPK2 EHD1 TUT7 STAT5A ZNF572 LYSMD2 ZNF658 SAMHD1 CSF2RB MAP2K2 SUSD1 JARID2 MFHAS1 HAPSTR1 CD72 CD180 CERS4 TCIM MRPL19 HDAC1 IRF2 ETV7 MGAT3 RPS6KA1 TBX21 ST3GAL6 MTRES1 MYPN TIPRL IL10RB CSF3 STX11 BCL2L14 FBXL20 ASIP DEDD LTA4H CH25H ERRFI1 NEK6 PEAK1 ARHGEF6 BTG1 COMMD10 PARP14 RASGEF1B PPP3CA AMMECR1 RALBP1 ANXA1 CDHR4 CHCHD4 SLCO1A2 ADORA2A SEMA4D ZNF287 ABR CANT1 SEC24A MARCKS GLIS3 KAT6B ELL2 SYNJ1 COL4A2 CFAP52 CYRIB MAMDC2 RELL1 CIP2A TNF PTK7 AREG CEBPA FBP2 MYLK STOML1 OXR1 ECI2 SLC46A2 GNS MAPKAP1 SLC18A1 HNRNPH1 TBC1D5 ECM1 FOXRED1 NRDC TCTN1 PHACTR2 SPIN1 ASPRV1 KARS1 IDO2 ZNF697 GBP2 SLFN11 PRPF40A ZNF664 ZFAND3 RNLS MYCBP2 ITIH5 AXL PPAT TAB3 XPO6 CMPK2 ZFP36L2 FOXJ2 ETV3 RAPGEF1 SPNS3 SNX16 HERC5 SULT1C4 PIK3AP1 RTN4 ATP2B1 C2CD5 KLHL2 SLC25A28 TMOD3 C2 TRIM14 RGS5 NSUN3 C21orf91 INPP4A SLAMF7 PABPC1 TAOK3 STARD8 LRRC19 INCENP OAS2 GNB1 U2SURP DPH6 TRAM2 SPMIP2 LGALS8 ZFP57 AMBN IGSF11 RRP7A PCF11 ADNP2 PREX1 CREB3L2 KCNJ1 PTPN12 SRP19 HOOK1 FAM114A1 PJA2 RNF13 SDC3 KCNK7 GASK1B MAP3K8 OSR1 PAK2 TSEN2 IRF7 PPTC7 GPR88 ZNF644 PIM3 HGF CD86 CEP68 ITPRIPL2 SFMBT1 CCR2 SOCS1 BLTP1 BLM SLC22A12 SAMD9 DENND4C TMEM51 PDE3B MACF1 IZUMO1R EGLN3 BATF3 COL15A1 ZC3H12A PLAAT3 RFTN2 NDUFA13 CFLAR TRAF1 SEMA6A CALM1 SLX4IP AMIGO3 ARHGAP25 ZC3HAV1L HERC6 ANKRD44 ZBTB38 SEPTIN9 CD80 CDC42SE2 CREB3L1 PTPN23 ATP10A AGRN NUMA1 CXCL10 TTLL4 IGF2BP3 ARHGAP17 CCL3L1 FBXO47 TRIM25 FAM81B NRIP1 PRKAA1 NBDY ASRGL1 TRIB2 KPNB1 PTPN11 CEACAM19 OSBPL11 RAB7A RASL10B GARIN4 NR3C2 MSGN1 GNAQ ARID1A HK2 FYN RNF38 EPAS1 ARSA ACOD1 SCN8A CCL4 P2RY14 MBNL1 MORC3 CENPH RBM19 CASP10 VPS37B RBL1 TIPARP CA13 CAMK2D CAPZA2 FASLG ATP13A3 FMNL3 PPP2R3C STAT1 CDK14 RIN3 TARBP1 GPR173 ZNFX1 NFKB1 CREB5 NCK2 FOXN2 RCBTB2 LPIN2 CORO1C LTB4R TIMM8B ARID5B UBE2L6 LIN9 SIGIRR CENPU RGCC HSH2D SLC7A7 FSTL1 ELOVL7 TMEM243 FBXO39 SLC2A12 IFI44L CHKA MTMR2 HECTD4 SSR3 CLEC14A PLEKHM3 CNR2 UPP1 DENND1C MBD2 EZR HES4 ATP1A1 LETM1 BBX DNAH5 SACK1F CHIC2 GPCPD1 DOCK10 USP6NL RGS18 EBI3 TMEM26 ABCC1 CARMIL1 SRSF5 CD40 POGLUT3 MICAL2 ZBTB32 TMEM158 MAPK14 USP18 ARHGEF11 STAT3 PRCP USP24 ZDHHC5 TDRD7 ADK FOS UNK RGS4 GLUL TLK2 NOL4L OSBPL2 PCBP1 SEPTIN7 ETV3L GTSF1 EPC2 CPNE3 HMMR ADAR HCLS1 RCSD1 CREBL2 NMT2 PLEKHA4 SGPP1 CUL1 LYRM7 XPR1 SLC60A2 YPEL2 TSFM FBXW11 SPRED1 HEATR5B IFIT1 ADO NCK1 OLIG3 SPIDR PAM TOR1B NSUN7 CHMP7 HDGFL3 SLC9A8 TNFAIP3 OPTN TNIP1 CMTM6 LMAN2L SOX4 PLCL2 PSMD10 L3MBTL3 DCPS GARRE1 ATP2B4 CYTIP PAN2 AP1S3 EFL1 ACER3 ACTL6A QKI RAPGEF2 RAP1GAP2 MSH2 USP12 TNFSF13B THRB SLC66A2 DPH3 BCL6 PRKRIP1 CHD9 KMT2C APP NOL10 LMO4 IFI44 CMIP LITAF ANKS1A FGD2 PSMF1 XTBD1 GMEB1 ATP6V1E2 RB1CC1 PLA1A NDUFV2 CCDC88A ATP1B1 TRANK1 PPARD HNMT RB1 DHX9 UNC93B1 C2orf42 ACVR1 FPGS PGM2 LVRN MYOF DLEC1 SP110 HMOX1 ZFP1 SMAD7 MACO1 NFIL3 KCNN4 PARP8 PSMA6 PSTPIP2 CCRL2 MARCKSL1 SNX32 NEURL3 RUNX2 ELF2 NHSL1 CCDC91 TCF12 IKZF1 EDEM1 LRRC8D SLC6A15 CDC25A GM2A DPP4 CTSC PRKD3 IL2RA SLC11A2 TFEC RNF19B ATP6V1C1 HTR2B WDR89 EDN1 CCT8L2 PLEKHO1 GPR171 RAB12 NAPEPLD SPTLC2 NONO DUSP10 CD163 AZI2 WDR26 TLR7 NOL11 FAM177A1 RRP1 ZZEF1 CLVS1 RASGRP1 B4GALNT1 NFKB2 MRTFA ADGRL2 ACSL1 NCOR2 TNFAIP6 ATP2A2 IL15 IRF5 TAB2 MPDZ MX1 MGAT5 DUSP5 AGFG1 IRF2BP2 ANKRD46 PICALM RUNX1 TMEM120B NT5C2 GNA13 CXCL8 GCNT1 PTPRE BLVRA CIDEC SHISA5 TENT5A CDC14A SQSTM1 ARHGEF10L TMEM164 OPA3 ASB13 DDX60 BMP2K HAO1 RHEBL1 RPS6KA5 GTF2H1 PMAIP1 TLE3 COLEC12 DOCK4 NFKBIZ PARP11 TXNRD1 SLA IL4I1 LTA PLXDC2 TNIK PPARG GFPT2 AGPS NECAP2 HRH4 FLI1 RAB11A SETDB2 PRDM1 ZSWIM6 MOB3B ZFP2 DUSP4 IFITM3 DAAM1 AKAP7 TBL1XR1 ZDHHC18 INHBA FKBP5 SLC30A6 FGGY ICA1 CCL5 RELCH SETX CAPZB ZEB2 PSAP EPCAM IL7R TBX15 CLDN15 BIN3 PELI1 MTURN SLC4A9 SLC36A4 CTBP2 PURB PIK3R1 ACER2 JAK1 DOK1 DNAH8 FARS2 EPHX1 SESN3 C11orf87 BMP1 MITF ETV6 F3 TRIM26 STAC2 CUL2 STAG2 PLAC9 CCDC191 SLC8A1 TNFSF10 STOM CYBC1 PCBD1 IL4R EXOC6 PLAC8 DNAJC13 RGL1 CPQ MOSPD2 KANSL2 PLEKHA2 TET2 KPNA6 MIER1 COQ2 SH3BP5 KATNIP UACA DAB2 MRTFB IL6R RIGI PACSIN2 IFNLR1 PDPK1 HNRNPH3 PLXND1 NEBL SMG7 WDR18
